Paper: PMC8477972 (part 2 of 3)
Source: Rummagene, which extracts columns of genes from supplementary tables. Genes are given as human symbols even where the study used another organism, and not in the table's order.

Column: Table_5.XLSX-Supplementary_Table_S3c-Unnamed_2
Genes (1261): ABCA5, ABCB9, ABCC10, ABHD17B, ABHD18, ABHD2, ABI1, ABTB1, ACACB, ACADSB, ACAN, ACAT2, ACBD5, ACCS, ACE, ACOD1, ACOT8, ACTA1, ACTG2, ACTR1A, ADAM11, ADAM33, ADAMTS15, ADAMTS8, ADAMTSL5, ADCY3, ADHFE1, ADNP, ADORA2A, ADPRS, ADRA2A, AFMID, AFTPH, AGK, AGO2, AGPAT2, AGPS, AHDC1, AIRE, AK1, AKAP10, AKAP5, AKNAD1, ALDH18A1, ALG12, ALKBH2, ALKBH3, ALYREF, AMD1, AMDHD1, ANAPC11, ANAPC13, ANAPC4, ANAPC7, ANGPTL2, ANKDD1A, ANKRD1, ANKRD12, ANKRD37, ANKRD39, ANKRD40, ANP32A, ANP32E, ANXA11, ANXA4, APC2, APH1A, APPBP2, APPL1, ARFRP1, ARHGAP23, ARHGDIA, ARHGEF18, ARHGEF37, ARL1, ARL14EP, ARL16, ARL3, ARL4A, ARL8B, ARL9, ARNT, ARPC3, ARPP19, ARRDC1, ARSG, AS3MT, ASB14, ASB2, ASPA, ASRGL1, ATCAY, ATF1, ATF3, ATF6, ATG4B, ATL1, ATOSA, ATP2A2, ATP5IF1, ATP6V1G1, ATXN7, AVPR1B, B3GNT3, BATF3, BBS5, BCAS1, BCKDK, BEST4, BHLHE40, BICRAL, BIRC5, BLK, BLMH, BLOC1S5, BMP2, BOLL, BOP1, BORCS6, BORCS7, BRD3, BRD4, BTAF1, BUB3, C1QL4, C1R, C1S, C2CD3, C5, CAB39, CALU, CAMK1G, CAP1, CAP2, CASP3, CAVIN1, CBR4, CBX3, CBX5, CCDC117, CCDC124, CCDC14, CCDC25, CCDC33, CCDC34, CCDC43, CCDC47, CCDC6, CCDC62, CCNC, CCND1, CCNG2, CCNI, CCNT2, CCNYL1, CCSAP, CD14, CD164L2, CD63, CD79B, CD99L2, CDC123, CDC42SE1, CDCA8, CDK1, CDK2AP1, CDK5R1, CDK9, CDKL1, CDKN2AIP, CDKN2C, CDON, CDRT4, CDS1, CDS2, CEMIP, CEMIP2, CENPO, CEP152, CEP162, CEP19, CEP290, CEP41, CEP63, CEP95, CERCAM, CFAP144, CFAP161, CHAF1B, CHEK1, CHEK2, CHKA, CHRAC1, CHST2, CIAO1, CIBAR1, CIDEA, CILP, CISH, CIZ1, CLDN1, CLDN14, CLDN16, CLDN23, CLEC3A, CLN5, CLPX, CLRN1, CLSPN, CLSTN3, CLU, CNEP1R1, CNNM4, CNOT4, CNOT6L, CNTRL, COL6A3, COL8A2, COMMD2, COPG2, COPS2, COPS8, COPZ1, COQ8A, CORO1C, CORO2B, CPA6, CPD, CPEB4, CPT2, CPXM2, CRADD, CREB1, CRIP1, CRTAP, CRTC2, CRYGN, CSF3R, CSGALNACT1, CSNK1A1, CTCFL, CTNS, CTSE, CTSK, CTSS, CUTA, CXCL13, CXXC5, D2HGDH, DACT1, DAGLB, DAPK3, DARS1, DBF4B, DCAF1, DCTN6, DDX20, DDX25, DDX5, DELE1, DENND11, DENR, DFFA, DGUOK, DHTKD1, DHX57, DHX58, DHX9, DIO3, DIPK1B, DIRAS1, DLG5, DLK2, DMAC2L, DNAI7, DNAJB13, DNAJB6, DNAJC27, DNAJC5, DNAJC8, DNALI1, DND1, DNM1, DNTTIP1, DOK1, DPH7, DPM1, DPM2, DSTN, DTYMK, DUSP11, DUSP16, DZANK1, EAF1, EBNA1BP2, ECHDC2, ECHDC3, ECI2, ECSCR, EDEM1, EDN1, EEF1A2, EEF2, EEIG2, EFCAB5, EGFL7, EI24, EIF2A, EIF4E, ELAVL1, ELOC, EMC6, EME1, EML4, ENG, ENPP2, ENPP4, ENPP6, EPHA10, EPHX1, ERCC6L, ERICH6, ESF1, ETAA1, ETFRF1, EXOSC2, EYA3, F10, F7, FADS6, FAM178B, FAM181A, FAM199X, FAM20A, FAM8A1, FANCB, FANCI, FASTKD1, FBXL2, FBXL3, FBXO45, FBXW2, FCHO1, FDXR, FGF19, FGF3, FGF4, FGF5, FIBIN, FKBP15, FNDC7, FOXN4, FPGS, FRMD6, FRMD7, FRS2, FSHB, FUBP3, FUT8, FZD2, FZD4, FZD5, G0S2, GABRR1, GADD45B, GALM, GATA2, GATA3, GATAD2B, GCGR, GDF11, GEMIN6, GHDC, GINS4, GKAP1, GLCE, GLDC, GLT1D1, GLUD1, GMCL1, GMNC, GNB5, GNG2, GNL2, GOLT1B, GOSR1, GPAT4, GPATCH3, GPATCH8, GPCPD1, GPN2, GPN3, GPR171, GPR179, GPR3, GPR6, GPR87, GPSM2, GPT, GRAMD4, GRIN2B, GRIN2C, GRM4, GRN, GSN, GTF2E2, GTPBP4, GUK1, GXYLT1, HACD2, HAL, HAO1, HAO2, HAPLN3, HARS1, HAUS8, HAX1, HCRT, HDAC10, HEATR3, HEBP2, HECTD2, HELB, HEMK1, HESX1, HEYL, HGS, HGSNAT, HHATL, HHEX, HHIPL2, HINT3, HIP1R, HJV, HMGB3, HNRNPA1, HNRNPA2B1, HNRNPA3, HNRNPK, HNRNPR, HOOK1, HOPX, HOXC4, HOXC5, HOXC6, HOXC8, HOXC9, HPCAL4, HPRT1, HSCB, HSD11B1, HSF2, HSPA2, HSPH1, HTATIP2, HTR6, HTR7, HTRA2, IDO2, IGF2, IGFBP7, IGSF10, IGSF6, IK, IKBKE, IL13RA1, IL15RA, IL16, IL17RD, ING2, ING5, INKA2, INPP1, INPP5B, INS, INTS10, INTS2, IP6K3, IPO11, IRAG2, IRF2, IRF5, IRS2, ISLR, ISLR2, ITGA2B, ITGA7, JAK3, KAT14, KAT2A, KATNIP, KBTBD12, KBTBD13, KCNA4, KCNG1, KCNH4, KCNH6, KCNJ15, KCNK3, KCNS2, KCNT1, KCTD12, KDELR2, KDF1, KDM7A, KIAA1755, KIF11, KIF20B, KIF27, KIF2C, KLF11, KLHDC10, KLHL34, KLHL40, KLHL41, KPNA2, KPNB1, KRAS, KREMEN1, L2HGDH, LACTB2, LAMB3, LAMC1, LAMC2, LARP1B, LARP4, LARP6, LCT, LEMD2, LEO1, LGALSL, LHFPL4, LHFPL7, LIMD2, LIME1, LIN7A, LIPH, LMAN2L, LMNB1, LONRF3, LOXL1, LOXL3, LRP2BP, LRRC14, LRRC20, LRRC3B, LRRC46, LRRC49, LRRC59, LRRC70, LRTM1, LSM10, LSM3, LSM5, LUC7L3, LY96, LYPD1, LYRM2, LYRM9, LYSMD2, LYSMD4, M1AP, M6PR, MAFG, MAL2, MANF, MANSC1, MAP1S, MAP3K13, MAP3K19, MAP3K3, MAP3K7, MAP4K3, MAP7D1, MAPDA, MASTL, MATK, MB, MBOAT4, MBTD1, MBTPS2, MCAT, MCFD2, MCM2, MCM6, MEAF6, MED13, MEIOC, MESD, MEST, METAP1, METTL14, METTL21A, METTL22, METTL6, METTL9, MFGE8, MFSD2A, MFSD8, MGME1, MGMT, MIA3, MICOS10, MICU2, MILR1, MIMS1, MINDY1, MINDY4B, MKKS, MKRN1, MKRN2, MKRN2OS, MLN, MN1, MNT, MOCS3, MON2, MORC3, MORN2, MORN3, MOSPD2, MPHOSPH9, MPPE1, MRAP2, MRPL1, MRPL10, MRPL18, MRPL27, MRPL41, MRPL45, MRPL48, MRPL54, MRPL55, MRPL57, MRPS10, MRPS11, MRPS15, MRPS2, MRPS23, MSC, MSH5, MSN, MSRB2, MSX2, MTBP, MTF1, MTFMT, MTHFD1, MTIF2, MTMR1, MTMR14, MTURN, MUSTN1, MYADML2, MYBL1, MYCL, MYD88, MYF5, MYF6, MYL12B, MYLK4, MYO5C, MYO9B, MYORG, NAIF1, NAMPT, NAT9, NAXD, NDUFA2, NDUFAF5, NDUFAF7, NDUFV2, NDUFV3, NFE2L3, NFU1, NHERF1, NHSL2, NID2, NIFK, NKTR, NKX6-2, NKX6-3, NLE1, NLK, NMRK2, NOA1, NOAZFP, NOS2, NOTUM, NOX5, NPEPPS, NPL, NPVF, NR0B2, NR2E3, NRDE2, NRF1, NRROS, NSF, NSL1, NSMCE4A, NSRP1, NSUN2, NT5C1A, NT5E, NTN4, NUB1, NUDC, NUDT2, NUDT5, NUP205, OGFRL1, OLFM1, OPN1SW, OPN4, ORAI1, OSBPL3, OSBPL7, OSCP1, OSR2, OTC, OTUD1, OTUD3, OTUD7B, OVOL2, P2RX5, P2RY14, P2RY2, P4HB, PAAF1, PACC1, PARD6B, PARP16, PBK, PBX3, PCDH12, PCDH18, PCID2, PCK1, PCMTD2, PCNA, PCOLCE2, PCSK4, PCYT2, PDCD4, PDCD7, PDHA1, PDLIM3, PELI2, PER2, PET117, PEX11G, PEX14, PEX5, PFN2, PGAP2, PGD, PGLYRP2, PGPEP1L, PGS1, PHF19, PHF6, PHLPP1, PI4K2B, PIAS4, PID1, PIF1, PIGX, PIGY, PIN4, PITPNB, PIWIL1, PLA2G7, PLAC9, PLBD1, PLEKHB2, PLEKHO1, PLGRKT, PLXNB1, PM20D2, PNISR, PNLDC1, PNPO, PODN, PODXL2, POLE4, POLG, POLG2, POLR2B, POLR3A, POLR3F, POMK, PORCN, PPA1, PPARGC1B, PPDPF, PPIG, PPM1B, PPM1D, PPM1K, PPP1CB, PPP1R26, PPP1R27, PPP1R36, PPP1R3B, PPP1R3C, PPP2R5A, PPP2R5C, PPP4R4, PPT1, PRADC1, PRAG1, PRAM1, PRDM12, PRDM13, PRDM14, PREPL, PRIMPOL, PRKAG2, PRKAR1A, PRKD3, PRNP, PROM2, PROSER2, PROZ, PRP4K, PRPF3, PRPF4, PRPH2, PRSS23, PRUNE1, PSEN2, PSMC1, PSMD11, PSMD5, PSMD6, PSTK, PTAFR, PTGDR, PTGER2, PTGR3, PTRH1, PTRHD1, PUF60, PYCR1, PYROXD1, QPCT, RAB14, RAB19, RAB37, RAB3GAP1, RAB4A, RAB5C, RAB7A, RAB7B, RAC1, RACGAP1, RAE1, RALBP1, RALGPS1, RAN, RAP1A, RAP1GAP2, RAP2C, RASD2, RASGRP3, RASL12, RASSF2, RASSF7, RAX2, RBBP7, RBM12B, RBM15B, RBM17, RBM38, RBP5, RBPJ, RBPMS, RCOR3, RDH5, RECQL4, REEP6, REST, RFTN2, RFX8, RGS18, RGS21, RGS4, RHBDF1, RHEB, RHOF, RHOG, RIOK3, RLBP1, RMI1, RND3, RNF11, RNF13, RNF152, RNF168, RNF212, RNFT1, RNH1, RPL11, RPL12, RPP30, RPRD1B, RPRD2, RPS11, RPS15, RPS16, RPS24, RPS27, RPS27A, RPS3, RPS3A, RPS6KB1, RPS8, RRAGD, RRBP1, RRM1, RRM2, RRP15, RSPO1, RTN4, RUMY1, SACK1F, SAP18, SARAF, SARNP, SAV1, SAXO5, SBNO1, SCARA3, SCARA5, SCG3, SCGN, SCIN, SCLY, SCN4A, SCN8A, SCP2, SCRG1, SCRN2, SCX, SCYL2, SEC22C, SEC23B, SEC61A2, SECISBP2L, SEL1L3, SELENOO, SELENOT, SELPLG, SEMA4C, SEMA7A, SEPSECS, SERINC1, SERPINB1, SERPINH1, SERTAD2, SETD4, SETD5, SETDB1, SF3B4, SFN, SFRP1, SFSWAP, SFXN5, SGSM2, SGTA, SH2D3C, SH2D4A, SH3BGRL, SH3BP5, SH3RF3, SHCBP1L, SHOC2, SHPK, SIAH2, SIRT7, SKA3, SLC15A1, SLC15A4, SLC16A10, SLC16A12, SLC16A9, SLC17A8, SLC1A1, SLC1A7, SLC20A2, SLC25A10, SLC25A24, SLC25A25, SLC25A27, SLC31A1, SLC35A4, SLC35D4, SLC35F5, SLC35F6, SLC35G2, SLC37A3, SLC39A3, SLC3A1, SLC48A1, SLC49A3, SLC5A5, SLC60A2, SLC68A1, SLC6A4, SLC9A1, SMIM18, SMO, SMPX, SMURF2, SMYD5, SNAP25, SNIP1, SNN, SNRNP200, SNRNP25, SNTB1, SNTN, SNX10, SNX14, SNX21, SNX5, SOCS2, SOCS3, SOCS5, SOCS7, SOD1, SOD2, SOS1, SOWAHB, SOWAHC, SP2, SPAG9, SPECC1L, SPG21, SPMAP2L, SPO11, SPR, SPX, SRD5A1, SRP72, SRP9, SSBP1, SSH1, ST6GALNAC4, ST6GALNAC6, STAM2, STAMBP, STARD5, STARD7, STAT3, STIMATE, STING1, STK10, STK26, STK40, STMND1, STOM, STOML1, STRA6, STRA8, STRADA, STT3A, STX2, STXBP3, SUSD5, SV2A, SVOP, SWI5, SYNCRIP, SYNGR2, SYNPO2, SYPL1, SYTL1, TAF1A, TAMM41, TATDN3, TAX1BP3, TBC1D12, TBKBP1, TBX2, TBX21, TCAIM, TCP1, TCTN3, TDRD6, TEKT2, TEKT3, TENT5B, TFPI, TGFBR1, TGIF1, TGM2, TH, THAP4, THOC7, THOP1, THRAP3, TIMM9, TIMP4, TK1, TLNRD1, TMC3, TMC6, TMCO6, TMEM114, TMEM119, TMEM120B, TMEM121, TMEM127, TMEM158, TMEM163, TMEM17, TMEM170B, TMEM207, TMEM209, TMEM222, TMEM229B, TMEM230, TMEM260, TMEM41A, TMEM53, TMEM67, TMEM70, TMEM98, TMIGD1, TMPRSS12, TMT1A, TMTC3, TMX4, TNFAIP1, TNFSF15, TNKS2, TNNC2, TNPO3, TOLLIP, TOR2A, TPD52L2, TPM3, TPRA1, TRABD, TRAF1, TRAF3IP2, TRAF5, TRAM1, TRAPPC3, TRIM71, TRIM8, TRIP4, TRIT1, TRMT11, TRPC1, TRPV3, TRUB2, TSEN2, TSHZ1, TSLIG3A, TSN, TSPAN33, TSPAN5, TSPO, TSTD3P, TTC39A, TTI1, TTLL1, TTLL12, TUBB6, TUBD1, TUBGCP6, TWSG1, TXNDC5, TXNIP, U2SURP, UBAP1L, UBAP2L, UBASH3B, UBE2C, UBE2D2, UBE2H, UBE2J1, UBR2, UBXN10, UBXN4, UCKL1, UFSP2, UNG, UPF2, USE1, USP15, USP30, USP45, UTP18, UTP25, VBP1, VCPIP1, VPS37B, VPS45, VSTM2L, VWA5B1, WASF2, WASHC5, WBP1L, WDR31, WDR4, WDR5, WDR53, WDR55, WDR91, WDTC1, WEE1, WEE2, WFDC3, WFIKKN2, WFS1, WHRN, WIPI1, WIZ, WNT3, WRNIP1, WSCD1, WTAP, XBP1, XCR1, XIRP1, XIRP2, XKR8, XKR9, XPC, XPO1, XYLT2, YAF2, YEATS4, YRDC, ZBED4, ZBTB1, ZBTB34, ZBTB43, ZBTB44, ZBTB46, ZBTB47, ZBTB7A, ZC3H12B, ZC3HC1, ZC4H2, ZCCHC4, ZCRB1, ZFTRAF1, ZGPAT, ZMAT2, ZMYND19, ZNF143, ZNF318, ZNF518A, ZNF618, ZNRF3, ZYX

Column: Table_5.XLSX-Supplementary_Table_S3d-Unnamed_1
Genes (1946): A1CF, A4GNT, AAGAB, AARS2, ABCA12, ABCB11, ABCC2, ABCG1, ABCG2, ABCG4, ABHD12B, ABI3, ACAA1, ACACB, ACADL, ACAT2, ACBD6, ACER1, ACOD1, ACOT11, ACOT12, ACOX1, ACSBG2, ACSL1, ACSL4, ACSS2, ACTL7A, ACTN2, ACVR2A, ACYP2, ADAM10, ADAM11, ADAM12, ADAM17, ADAM33, ADAMTS13, ADCY1, ADCY5, ADGB, ADGRG5, ADGRL2, ADGRV1, ADIPOR2, ADORA2B, ADPRM, ADRB3, ADSS2, ADTRP, AEBP2, AFG2A, AFG3L2, AFMID, AGK, AGL, AGT, AGTRAP, AGXT, AHSG, AIRE, AK5, AK8, AK9, AKAIN1, AKAP14, AKAP5, AKAP6, AKAP7, AKIRIN2, AKT1, AKTIP, ALB, ALDOC, ALG11, ALG8, ALKAL2, ALKBH5, ALPL, ALYREF, AMBP, AMDHD1, AMDHD2, AMPD3, AMPH, AMT, AMZ1, ANGPT1, ANGPT4, ANKFN1, ANKLE2, ANKRD1, ANKRD24, ANKRD33, ANKRD34C, ANKRD37, ANKRD66, ANKRD9, ANKS4B, ANO10, ANO2, ANO4, ANO7, ANXA10, AP2B1, AP4B1, AP5Z1, API5, APLP2, APMAP, APOB, APOD, APOH, APPL1, AQP2, AQP8, AQR, ARAP1, ARC, ARF4, ARFRP1, ARGLU1, ARHGAP22, ARHGAP28, ARHGAP45, ARHGAP5, ARHGEF10, ARHGEF12, ARHGEF16, ARID4A, ARL16, ARL5A, ARMC10, ARMC7, ARPC5, ARR3, ASB6, ASB9, ASH1L, ASIC4, ASIP, ASMT, ASZ1, ATE1, ATF3, ATG2B, ATIC, ATP13A1, ATP1B3, ATP1B4, ATP4B, ATP5IF1, ATP6V0D1, ATP6V1B2, ATP6V1C1, ATP6V1F, ATP8A2, ATP8B3, ATP9A, ATR, ATRN, AURKAIP1, AVPR1B, AXDND1, AZI2, B3GALT5, B3GAT1, B3GNT4, B4GALNT4, BAG3, BARD1, BAZ1B, BBS9, BCL2, BCL2A1, BCL2L14, BCL9, BEND3, BEST4, BFSP1, BICRAL, BIRC5, BLCAP, BLOC1S5, BLOC1S6, BMP2, BMPER, BPI, BPIFB2, BRCA2, BRD8, BRDT, BRINP1, BRSK2, BRWD3, BSDC1, BSX, BTBD10, BTBD17, BTBD6, BTF3L4, BTG2, BTG4, BTLA, C1QL3, C1QL4, C1QTNF1, C1S, C2CD4C, C3, C5, C6, C7, C8A, CA3, CA7, CAB39, CABLES2, CABP7, CACNA1D, CACNG2, CACYBP, CADM2, CADPS2, CALCB, CALHM4, CALML4, CAMK1G, CAMK2G, CAMSAP2, CAPN10, CAPN14, CAPN6, CARD11, CARNS1, CARS1, CASKIN1, CASP2, CASP3, CASQ1, CASZ1, CAVIN4, CBR4, CCDC102B, CCDC158, CCDC172, CCDC180, CCDC181, CCDC25, CCDC28A, CCDC30, CCDC39, CCDC6, CCDC60, CCDC61, CCDC69, CCDC70, CCDC93, CCKAR, CCN2, CCNA1, CCNA2, CCNE1, CCNG1, CCNK, CCNT2, CCR10, CCR9, CCT2, CCT7, CD59, CD6, CD63, CD81, CD9, CDC14A, CDC20, CDC42SE1, CDC5L, CDC7, CDH12, CDH9, CDHR4, CDHR5, CDK1, CDK3, CDK5RAP2, CDKL2, CDV3, CEBPB, CEBPG, CELF4, CELSR3, CEMIP, CENPK, CENPP, CENPQ, CEP162, CEP192, CEP41, CEP57, CEP78, CERCAM, CERS3, CFAP100, CFAP263, CFAP44, CFAP58, CFAP61, CGA, CGREF1, CHAC2, CHAD, CHCHD2, CHCHD3, CHMP3, CHMP4B, CHPF, CHRNA10, CHST13, CHST14, CHST3, CILK1, CIMAP3, CIMIP4, CLCC1, CLDN11, CLDN19, CLDN2, CLEC3A, CLIC5, CLK3, CLN8, CLPTM1, CLPX, CLU, CLVS2, CMC4, CMKLR2, CNIH1, CNNM4, CNTF, CNTN5, CNTN6, COBL, COCH, COIL, COL1A1, COL27A1, COL4A1, COL6A6, COL8A1, COMTD1, COP1, COPS7A, COPS7B, CP, CPB1, CPD, CPEB3, CPN1, CPNE4, CPNE8, CPSF1, CPSF3, CRACR2A, CRACR2B, CREBL2, CREBRF, CREM, CRH, CRIM1, CRLS1, CRNKL1, CROCC, CRYAB, CRYBA4, CRYBB2, CRYBG2, CRYM, CSF1, CSMD1, CSMD3, CSPG4, CSPP1, CST7, CSTA, CTBP2, CTH, CTHRC1, CTNNA3, CTNNB1, CTNNBIP1, CTPS2, CUBN, CUEDC1, CUL3, CUL4A, CUTA, CWH43, CXCL12, CXCL13, CYFIP2, CYLD, CYTH3, CYTL1, DAB1, DAZL, DBNDD2, DCAF7, DCUN1D3, DCX, DDB2, DDO, DDX20, DDX27, DDX31, DDX3X, DDX4, DDX51, DEK, DENND6B, DENR, DERL3, DES, DET1, DEUP1, DEXI, DFFA, DGCR2, DGKE, DGKI, DGKZ, DHCR7, DHRS7, DHRS9, DHX32, DHX40, DHX57, DIMT1, DIO1, DIO3, DIS3L, DKC1, DLAT, DLL4, DLX3, DMRT3, DMRTB1, DMTF1, DNAAF11, DNAH10, DNAH14, DNAH17, DNAH7, DNAI3, DNAI7, DNAJB13, DNAJB14, DNAJB2, DNAJB8, DNAJC16, DNAJC19, DNAJC7, DNASE1L3, DNM1L, DNM3, DNMT3B, DOK3, DOLK, DPH5, DPT, DPY30, DPYSL3, DRAM1, DRC10, DRC2, DRC3, DRD2, DSEL, DSG2, DTHD1, DUSP1, DUSP12, DUSP22, DUSP26, DUSP28, DUSP5, DYNAP, DYNC2I2, DYNLRB1, DYNLT4, DYRK3, DZIP1L, E2F3, EAF1, EAF2, EBF3, ECH1, ECSCR, ECT2, EDA2R, EDF1, EDN3, EDRF1, EEA1, EEF2, EEPD1, EFHC2, EFR3B, EFTUD2, EGLN1, EGR1, EGR4, EHMT1, EIF1, EIF2B3, EIF2S1, EIF2S2, EIF3B, EIF3L, EIF4E1B, EIF4EBP1, EIF4H, ELF2, ELL2, ELMOD1, ELOVL1, ELOVL2, ELOVL4, EML6, ENDOU, ENKD1, ENO2, ENO4, ENOPH1, ENOX2, ENPP1, EOMES, EPAS1, EPC2, EPDR1, EPHB2, EPM2A, ERGIC1, ERICH3, ERICH5, ERICH6B, ERLIN1, ERP44, ESM1, ESYT3, ETF1, ETFBKMT, ETFDH, ETNK1, EVC2, EXD1, EXOSC3, EXOSC7, EXTL1, EYA4, EZH2, F2, F7, F8, FAAH, FABP1, FABP3, FAIM2, FAM117B, FAM131B, FAM13B, FAM184A, FAM221A, FAM234A, FAM240A, FAM43B, FAM8A1, FANCA, FANCL, FANCM, FASTKD5, FATE1, FAXDC2, FBXL3, FBXL5, FBXL6, FBXO16, FBXO22, FBXO28, FBXO3, FBXO30, FBXO33, FBXO40, FBXO43, FBXO45, FCHSD2, FEM1A, FEZF1, FEZF2, FFAR4, FGA, FGB, FGD3, FGF13, FGF23, FGF9, FGG, FHL1, FHL3, FKBP15, FLRT2, FLVCR1, FOS, FOSL2, FOXE3, FOXF2, FOXI1, FOXJ1, FOXM1, FOXN3, FOXO1, FRMD1, FRMD7, FRMPD2, FRMPD4, FSD2, FST, FSTL1, FSTL5, FTSJ3, FUBP3, FUNDC1, FUNDC2, FUT7, FUT9, FYCO1, G0S2, G6PC2, GAB1, GABARAPL1, GABBR2, GABRA6, GABRG2, GABRR1, GABRR2, GALNT1, GALNT15, GALNT2, GALR2, GANC, GAREM2, GARNL3, GATA3, GATA4, GBX2, GC, GCG, GCH1, GCN1, GCNT7, GDF7, GDF9, GDPD4, GFRA1, GFRA3, GFRAL, GGH, GGPS1, GHR, GHRL, GID4, GINM1, GIP, GIT2, GJA10, GJA5, GJA8, GJB7, GJD4, GK, GLCE, GLDC, GLIS3, GLP1R, GLRA2, GLUL, GMNC, GNAI1, GOT1, GP1BB, GP9, GPA33, GPC1, GPN1, GPR12, GPR137C, GPR139, GPR142, GPR18, GPR19, GPR25, GPR26, GPR3, GPR55, GPR83, GPR88, GPRIN1, GPX4, GREB1, GRIK1, GRIN2A, GRIN2B, GRM7, GRTP1, GSC2, GSX1, GTF2B, GTF2H1, GTF2H3, GTF3C1, GTPBP2, GTSF1, GUCA1A, GUCA1B, GUCA1C, GUCY2C, GUCY2F, GYS2, GZF1, HABP2, HADH, HAO1, HAO2, HAPLN2, HAT1, HBP1, HBS1L, HCK, HCN4, HCRT, HDAC4, HDAC7, HDDC2, HDHD5, HEATR1, HECA, HECTD1, HECW2, HELT, HEMK2, HENMT1, HERC1, HERPUD1, HERPUD2, HGD, HHEX, HIC2, HIF1A, HIPK3, HIPK4, HIVEP2, HMG20A, HOGA1, HOOK3, HORMAD1, HOXA10, HOXB1, HOXB9, HOXC13, HOXC5, HOXD13, HOXD4, HPCA, HPD, HPDL, HPGD, HPS5, HRG, HS3ST5, HSF2BP, HSPA14, HSPA4L, HSPA8, HSPA9, HSPB7, HSPH1, HTR1A, HTR2A, IAPP, IARS1, IBA57, IDH3A, IDO2, IFI35, IFNGR1, IFT52, IGDCC3, IGF1, IGF2BP1, IGF2R, IGFALS, IGFBP5, IGLL1, IGSF11, IKZF5, IL11RA, IL12RB2, IL15RA, IL18, IL18BP, IL18R1, IL18RAP, IL1RAP, IL1RAPL1, IL20RB, IL21R, IL22, IL22RA2, IL33R, IL4I1, IL6, IMPDH2, IMPG1, IMPG2, INA, ING5, INKA2, INO80, INPP4A, INPP5A, INS, INTS6, INVS, IPO13, IQCJ, IQGAP1, IRAG2, IREB2, IRF1, IRF2, IRX2, IRX4, ISCA2, ITGA2, ITGB1, ITGB6, ITIH2, ITIH3, ITIH4, ITPRID1, ITSN1, JCHAIN, JKAMP, JOSD1, KALRN, KATNA1, KATNBL1, KAZN, KCNA10, KCNB1, KCNC2, KCNE2, KCNE4, KCNG3, KCNG4, KCNH4, KCNH8, KCNJ10, KCNJ13, KCNN2, KCNN3, KCNQ3, KCNQ5, KCNS1, KCNV1, KCNV2, KCTD18, KCTD4, KDF1, KIAA0319L, KIAA1755, KIAA2013, KIF11, KIF16B, KIF27, KIF3A, KIF3B, KITLG, KLB, KLF6, KLHDC2, KLHL12, KLHL35, KLHL40, KLHL6, KMO, KNG1, KPNA3, KPNA4, KPNB1, L3MBTL2, L3MBTL3, LACC1, LACTBL1, LAG3, LAMA2, LAMB4, LAMC2, LAMC3, LAMP2, LAMP3, LAMTOR2, LANCL1, LARGE1, LARGE2, LARP6, LATS2, LCA5L, LCK, LCTL, LEAP2, LECT2, LGMN, LGSN, LHFPL4, LHX4, LHX5, LIMS1, LIN28A, LIN7A, LMX1A, LNX1, LONRF3, LOXL3, LPAR1, LPAR4, LPCAT1, LPCAT3, LPIN3, LRIF1, LRIG1, LRP2, LRP6, LRRC2, LRRC28, LRRC30, LRRC32, LRRC34, LRRC39, LRRC3B, LRRC43, LRRC49, LRRC4B, LRRC52, LRRC66, LRRC7, LRRC8C, LRRCC1, LRRFIP1, LRRTM2, LRRTM4, LRSAM1, LSG1, LSM14B, LSM3, LSMEM1, LUM, LY86, LYPLAL1, LYRM7, MAB21L3, MADCAM1, MAFF, MAFK, MAGI1, MAIP1, MAML1, MAN1A1, MAP2K5, MAP3K14, MAP3K15, MAP3K4, MAP3K9, MAPKAPK2, MAPKAPK5, MARS2, MARVELD3, MASP2, MATN3, MB, MBIP, MBNL2, MBOAT4, MCF2L, MCHR1, MCHR2, MCL1, MCM8, MCOLN3, MECOM, MED20, MED26, MED6, MED7, MEI4, MEIS2, MEP1B, MERTK, MEST, METTL2A, MFGE8, MFSD2A, MGAT1, MGAT4B, MGAT4C, MGAT4D, MGAT5B, MGP, MICAL2, MINAR2, MINDY4B, MLANA, MLC1, MLKL, MLST8, MMD, MMGT1, MMP7, MOCS3, MOS, MOV10L1, MPHOSPH6, MPHOSPH8, MPL, MPP4, MPRIP, MRAP2, MRNIP, MRPL20, MRPL21, MRPL37, MRPL40, MRPS17, MRPS6, MSANTD1, MSL2, MSRB3, MST1R, MTBP, MTCP1, MTDH, MTFR1, MTHFD1, MTMR3, MTMR7, MTMR9, MTOR, MTRR, MTX1, MTX2, MUC5AC, MUC6, MUTYH, MYADML2, MYC, MYCBP, MYCBP2, MYCBPAP, MYCT1, MYO15A, MYO1C, MYO3A, MYO5A, MYOM1, MYOZ1, N4BP2, N4BP2L2, NAA30, NAA50, NAALADL2, NACA, NAE1, NAMPT, NASP, NAV3, NBR1, NCAN, NCAPH2, NCBP1, NCKAP1, NCKAP5, NCKIPSD, NDFIP1, NDST4, NDUFA11, NDUFA6, NDUFAF2, NDUFAF5, NDUFAF7, NDUFB5, NDUFB9, NDUFS3, NDUFS6, NECAB3, NECTIN1, NECTIN3, NEIL2, NEK2, NEK5, NEUROD2, NEUROD6, NEXN, NF2, NFIL3, NFKBIZ, NHERF4, NHLRC2, NHLRC4, NINJ1, NIPA1, NIPA2, NIPSNAP2, NKPD1, NKX2-1, NKX6-3, NLRC4, NMD3, NMNAT1, NOA1, NODAL, NOL4, NOL8, NOP14, NOP56, NOP58, NOX3, NOX5, NOXRED1, NPAS2, NPC1, NPEPL1, NPFFR2, NPM1, NPPB, NPSR1, NPTX2, NPVF, NR0B2, NR1H4, NR1I3, NR2C2, NR2E1, NR4A3, NR5A1, NRDC, NRN1, NSMF, NSUN2, NT5C2, NT5C3B, NT5DC3, NTMT2, NTN4, NTNG2, NTRK2, NUDC, NUDCD3, NUP35, NUP42, NUP98, NXNL1, NXPH2, NYAP2, NYX, OAT, OCIAD2, ODAD4, ODF2L, OGDH, OGG1, ONECUT1, OPA1, OPN1LW, OPN4, OPRD1, OPRK1, OPRM1, OPTC, OSCP1, OSGIN1, OSR2, OTOG, OTOP1, OTUD1, OXSR1, P2RX6, P2RY14, P2RY2, P2RY4, P3H1, PABPC1L, PABPC4, PACRGL, PACSIN3, PAIP2, PAIP2B, PALS1, PAN3, PANX2, PARP16, PARS2, PARVB, PASK, PAX2, PAX5, PAX7, PBX1, PBX4, PCDH17, PCDH20, PCGF2, PCGF5, PCMTD1, PCMTD2, PCNP, PCNX2, PCSK5, PDC, PDCD1, PDCD11, PDCD2, PDCD6IP, PDCD7, PDCL3, PDE10A, PDE2A, PDE3A, PDE3B, PDE5A, PDE6C, PDIA2, PDPR, PDX1, PDZK1, PER2, PER3, PGF, PGP, PHACTR4, PHETA1, PHF12, PHF24, PHYH, PHYHD1, PICALM, PIDD1, PIGK, PIK3C2A, PIK3IP1, PIK3R3, PIM3, PINK1, PISD, PJA2, PKDCC, PKIA, PLA1A, PLA2G15, PLB1, PLBD1, PLCD4, PLCH1, PLEKHA5, PLEKHG7, PLEKHH1, PLEKHN1, PLEKHS1, PLIN2, PLK4, PLPBP, PLPP1, PLPP3, PLPP5, PLS3, PLSCR5, PLVAP, PMAIP1, PMCH, PMEL, PMFBP1, PNPO, POFUT2, POLR1F, POLR2B, POLR3A, POU1F1, POU3F1, POU6F2, PPARD, PPFIA2, PPIL6, PPIP5K1, PPM1G, PPM1K, PPP1CB, PPP1CC, PPP1R14D, PPP1R16A, PPP1R2, PPP1R27, PPP1R36, PPP4R3B, PPT1, PRADC1, PRAG1, PRAM1, PRDM15, PRDM2, PRDM4, PRDX4, PREX2, PRG4, PRICKLE4, PRIM2, PRKCE, PRKCI, PRKD3, PRKG1, PRL, PRLH, PRNP, PROK2, PROKR1, PROM2, PROS1, PROSER2, PRPF8, PRPSAP2, PRR29, PRRG1, PSMA2, PSMB1, PSMC3, PSMC6, PSMD11, PSMD12, PSMD3, PSMD9, PSMF1, PSPH, PSTPIP2, PTGES2, PTGR1, PTGS2, PTHLH, PTN, PTPN13, PTPN21, PTPN6, PTPN7, PTPRCAP, PTPRN2, PTPRQ, PTPRR, PTPRZ1, PTX3, PUF60, PUM2, PUSL1, PYGO1, PYM1, QKI, QRFP, QRFPR, QRICH1, QSOX2, QTGAL, RAB10, RAB17, RAB1A, RAB21, RAB33A, RAB33B, RAB34, RAB36, RAB38, RABEP1, RAD1, RAD51AP1, RAD51B, RAD52, RAD54B, RAG1, RAG2, RANBP1, RAPGEF6, RARA, RASGEF1B, RBBP4, RBBP7, RBFA, RBFOX3, RBM12B, RBM24, RCAN3, RCCD1, RCOR1, RECQL4, RELT, REN, REP15, RER1, RERGL, RESF1, RETREG1, REXO4, RFX4, RFX6, RFX8, RGCC, RGS13, RGS22, RGS4, RGS6, RHAG, RHBDF1, RHBDL1, RHOF, RHOT2, RHOU, RILPL1, RIMKLB, RIMS2, RIOX1, RIT2, RITA1, RLBP1, RMDN2, RMND5A, RNF11, RNF135, RNF144A, RNF212, RNF32, ROR1, ROR2, RORB, RORC, RP1L1, RPGR, RPH3A, RPL11, RPL38, RPP25, RPRD1A, RPRML, RPS13, RPS19BP1, RPS27A, RPS27L, RPS6KA5, RRAD, RRH, RS1, RSL1D1, RSL24D1, RSPO1, RSPO3, RTEL1, RTKN2, RTN1, RWDD1, S1PR1, S1PR3, S1PR4, SAMD9L, SAT1, SAXO2, SAXO5, SBK1, SBNO1, SCAF4, SCARB2, SCD, SCG3, SCHIP1, SCN2A, SCNN1D, SCRG1, SCRN3, SDF2, SDHA, SEC14L5, SEC22C, SEC24A, SEC63, SECISBP2L, SEH1L, SEL1L, SELENOF, SEMA5B, SEMA6B, SEMA6C, SENP2, SEPHS1, SEPSECS, SERINC5, SERPINA10, SERPINE2, SERPINF2, SETD5, SF3A3, SF3B5, SFPQ, SFR1, SFRP2, SFRP4, SFT2D2, SFXN5, SGO1, SGSM1, SGSM2, SH2B2, SH2D1A, SH2D5, SH3BP5, SH3D19, SH3GL2, SH3TC2, SHD, SHH, SHISA2, SHISA9, SHISAL1, SHOX2, SIAH1, SIDT2, SIM1, SIPA1L2, SIRAL2, SIX2, SKAP1, SKI, SKIC8, SLC12A1, SLC13A4, SLC15A4, SLC16A3, SLC17A6, SLC1A4, SLC20A1, SLC22A16, SLC22A23, SLC22A7, SLC24A1, SLC25A1, SLC25A12, SLC25A24, SLC25A25, SLC25A27, SLC25A30, SLC25A43, SLC25A5, SLC26A3, SLC26A4, SLC26A5, SLC26A7, SLC27A4, SLC30A6, SLC30A8, SLC31A1, SLC34A2, SLC35A4, SLC35A5, SLC35B2, SLC35F2, SLC38A1, SLC38A10, SLC38A2, SLC38A3, SLC39A10, SLC39A14, SLC45A1, SLC49A4, SLC4A4, SLC4A5, SLC51A, SLC51B, SLC5A3, SLC6A15, SLC6A6, SLC7A2, SLC9A4, SLMAP, SLTM, SLU7, SLX9, SMAD7, SMCR8, SMIM11, SMOX, SMPDL3B, SMS, SMYD1, SNAP91, SNTN, SOCS3, SON, SOS2, SOSTDC1, SOX11, SOX30, SOX9, SP2, SPAG8, SPEF1, SPG11, SPI1, SPIC, SPIRE1, SPON2, SPP2, SPPL3, SPRTN, SPRY3, SPSB1, SRC, SRCIN1, SRD5A1, SRGAP1, SRM, SRP54, SRPK1, SRSF2, SSPN, SSTR1, ST3GAL3, ST6GALNAC3, ST8SIA2, STARD3, STARD9, STAT3, STAT4, STC2, STEAP1, STEAP3, STEAP4, STIL, STK11, STK17B, STK3, STK32A, STK32C, STOML1, STOML3, STRAP, STRBP, STRIP2, STRN, STRN3, STT3B, STX2, STX3, STXBP6, STYXL1, SULT2B1, SUMO1, SUN2, SUSD2, SV2B, SVOPL, SWT1, SYCE3, SYCP2, SYNDIG1L, SYNJ2, SYNPO, SYPL1, SYT14, SZRD1, TAF1, TAF1D, TAF4, TAF4B, TAF8, TAL2, TANC1, TASP1, TAT, TBC1D15, TBC1D32, TBCEL, TBCK, TBR1, TBX10, TBX15, TBX2, TBX4, TCEANC2, TCERG1L, TCF24, TCIRG1, TDRD1, TDRD12, TDRD15, TDRD9, TECRL, TEKT3, TEN1, TENT5A, TEX30, TEX36, TFAP2E, TFPI2, TG, TGFBR1, TGM4, THAP5, THSD1, TIE1, TIMP4, TINAG, TIPRL, TLE5, TLK2, TLR2, TM6SF2, TMBIM4, TMC1, TMC2, TMEM117, TMEM135, TMEM139, TMEM154, TMEM174, TMEM18, TMEM184C, TMEM215, TMEM222, TMEM231, TMEM240, TMEM254, TMEM255B, TMEM259, TMEM26, TMEM268, TMEM269, TMEM41A, TMEM54, TMEM63B, TMEM64, TMEM70, TMEM71, TMEM72, TMEM82, TMPPE, TMPRSS15, TNFAIP1, TNFAIP2, TNFAIP8, TNFRSF11B, TNFRSF13B, TNFRSF18, TNIP1, TNIP2, TNIP3, TNR, TNRC6B, TOMM34, TOP2B, TOPAZ1, TOR1B, TPCN2, TPH2, TPK1, TPO, TPRG1L, TRAF3IP3, TRAPPC2L, TRDMT1, TRHDE, TRIM42, TRIM59, TRIM71, TRMT10A, TRMT10C, TRMT11, TRMT1L, TRMT2B, TRMT9B, TRPA1, TRPC5, TRPM3, TRPM8, TRPV3, TSC22D1, TSEN54, TSHZ3, TSLIG3A, TSPAN10, TSPAN19, TSPAN2, TTC13, TTC17, TTC34, TTC39C, TTLL10, TUBE1, TXLNB, TXNDC11, TXNRD3, TYR, TYRP1, UBA6, UBA7, UBB, UBC, UBE2F, UBE2G2, UBE2J2, UBE2O, UBE2Z, UBFD1, UBIAD1, UBR1, UBXN10, UBXN7, UCK1, UFD1, UGDH, UGGT2, UNC13A, UNC45B, UNK, UPF1, UPK1B, UROD, UROS, USE1, USO1, USP10, USP13, USP14, USP24, USP39, USP47, USP53, USP9X, UTS2B, UTS2R, VAMP3, VAPA, VASH1, VAV1, VAX2, VCAM1, VDAC1, VEGFD, VKORC1L1, VMA12, VOPP1, VPREB3, VPS13D, VPS16, VPS26C, VPS4A, VRK1, VRK2, VSIG1, VSTM2B, VSTM5, VSX2, VTCN1, VTI1A, VTI1B, WAPL, WBP11, WDHD1, WDPCP, WDR26, WDR44, WDR64, WDR89, WFIKKN1, WHAMM, WIPI2, WNK1, WNK3, WNT16, WNT9B, WRN, XIAP, XIRP1, XKR4, XPNPEP2, XPO4, XYLT2, YARS1, YEATS4, YIPF4, YJU2, YPEL5, YTHDF1, ZAR1L, ZBTB11, ZBTB2, ZBTB26, ZBTB34, ZBTB39, ZBTB43, ZBTB46, ZBTB47, ZBTB8A, ZBTB8B, ZC3H12C, ZC3H12D, ZC3H7A, ZC4H2, ZCCHC10, ZCCHC4, ZDHHC22, ZDHHC5, ZDHHC6, ZER1, ZFYVE26, ZFYVE28, ZFYVE9, ZGPAT, ZIC3, ZIC4, ZMPSTE24, ZMYM4, ZNF292, ZNF319, ZNF346, ZNF395, ZNF408, ZNF507, ZNF536, ZNF697, ZNF706, ZNF804B, ZNHIT6, ZP1, ZPLD1, ZZEF1
